Paper: PMC2835567
Source: Rummagene, which extracts columns of genes from supplementary tables. Genes are given as human symbols even where the study used another organism, and not in the table's order.

Column: msb20105-s2.doc-0-pathway_1
Caption: Supplementary InformationSupplementary Figures S1–19, Supplementary Tables S1–3
Genes (6): CDKN1B, CHEK1, GADD45A, GADD45G, PIM1, STAT3

Column: msb20105-s2.doc-0-pathway_2
Caption: Supplementary InformationSupplementary Figures S1–19, Supplementary Tables S1–3
Genes (5): CCNB1, CDC25A, EGFR, SNX6, YWHAE

Column: msb20105-s2.doc-0-pathway_3
Caption: Supplementary InformationSupplementary Figures S1–19, Supplementary Tables S1–3
Genes (5): DCN, TGFB1, TGFBR1, TGFBR2, YWHAE

Column: msb20105-s2.doc-0-pathway_4
Caption: Supplementary InformationSupplementary Figures S1–19, Supplementary Tables S1–3
Genes (5): EIF3I, ENG, TGFB1, TGFB2, TGFBR2

Column: msb20105-s2.doc-0-pathway_5
Caption: Supplementary InformationSupplementary Figures S1–19, Supplementary Tables S1–3
Genes (5): DCN, SMAD7, TGFBR1, TGFBR2, YWHAE

Column: msb20105-s2.doc-0-pathway_6
Caption: Supplementary InformationSupplementary Figures S1–19, Supplementary Tables S1–3
Genes (6): CDC25A, FLNA, KRT18, MAP2K3, MAP2K6, SMAD7

Column: msb20105-s2.doc-1-pathway_3
Caption: Supplementary InformationSupplementary Figures S1–19, Supplementary Tables S1–3
Genes (14): ATF2, CDC25C, CREB1, CSNK2A2, ELK1, GADD45A, GRB2, MAP2K3, MAP2K6, MAPK14, MEF2A, MEF2C, SMAD7, TAB1

Column: msb20105-s2.doc-1-pathway_4
Caption: Supplementary InformationSupplementary Figures S1–19, Supplementary Tables S1–3
Genes (9): BRCA1, EP300, MAPK14, PIN1, SMAD2, SMAD3, SMAD7, SRC, TGFBR2

Column: msb20105-s2.doc-1-pathway_5
Caption: Supplementary InformationSupplementary Figures S1–19, Supplementary Tables S1–3
Genes (6): CCNB1, DAB2, EIF3I, SMAD7, STRAP, TGFBR2

Column: msb20105-s2.doc-2-pathway_3
Caption: Supplementary InformationSupplementary Figures S1–19, Supplementary Tables S1–3
Genes (11): ATF2, CDC25C, CREB1, CSNK2A2, ELK1, GADD45A, GRB2, MAP2K3, MAP2K6, MEF2A, MEF2C

Column: msb20105-s2.doc-2-pathway_4
Caption: Supplementary InformationSupplementary Figures S1–19, Supplementary Tables S1–3
Genes (8): BRCA1, EP300, MAPK14, PIN1, SMAD2, SMAD3, SMAD4, SRC

Column: msb20105-s2.doc-2-pathway_5
Caption: Supplementary InformationSupplementary Figures S1–19, Supplementary Tables S1–3
Genes (6): CCNB1, DAB2, SMAD7, STRAP, TGFBRAP1, ZFYVE9
